Source: Rummagene, which extracts columns of genes from supplementary tables. Genes are given as human symbols even where the study used another organism, and not in the table's order.

Genes (40): DSCAML1 ULK2 KLHL15 PLEKHG2 ARHGAP21 SLC18A2 CDH4 SMARCA1 IGFBP4 CPLX1 HELZ TNN SNAPIN UBQLN1 SVIL CDK10 VARS1 ACTL6B AGBL2 PRUNE1 ANK3 FAM222A ROS1 CEP97 KIF23 OGDHL TTI1 ASH2L INA DHX37 TTC1 PTPRT TUT1 CINP MXRA8 CELSR2 USP11 GTF3C1 SLITRK5 ASTN1
Column: v1.xml-Table_1-Unnamed_1

Paper: PMC4824012
